Source: Rummagene, which extracts columns of genes from supplementary tables. Genes are given as human symbols even where the study used another organism, and not in the table's order.

Genes (6): RORC IL18 GAPDH NLRP3 AHR IL1B
Column: JIR2018-8170436.nxml--Gene_name
Caption: system (Roche, Switzerland) in accordance with the manufacturer's instruction. The primers were shown in **Table 2**  The primers for PCRNF-κBNLRP3IL-1βIL-18RORCAHRGAPDH

Paper: PMC6081577
